Source: Rummagene, which extracts columns of genes from supplementary tables. Genes are given as human symbols even where the study used another organism, and not in the table's order.

Genes (9): C4BPA, C9, CFH, DSP, FASTKD1, IL10RA, KMT2D, NFKB1, VPS13B
Column: 10875_2016_306_MOESM2_ESM.docx-0-GENE
Caption: immunodeficiency, we assessed the patient using our custom-designed next-generation sequencing (NGS)-based panel which covers 4**1**  (DOCX 18 kb)

Paper: PMC4940442
